Paper: PMC11982261
Source: Rummagene, which extracts columns of genes from supplementary tables. Genes are given as human symbols even where the study used another organism, and not in the table's order.

Column: 44321_2025_201_MOESM1_ESM.pdf-4-Unnamed_0; 44321_2025_201_MOESM1_ESM.pdf-5-Unnamed_0; 44321_2025_201_MOESM1_ESM.pdf-6-Unnamed_0
Genes (9): IL1B, IL6, IL1A, IL13, CXCL5, MMP12, CXCL8, CCL2, CXCL3
